Paper: PMC12674262
Source: Rummagene, which extracts columns of genes from supplementary tables. Genes are given as human symbols even where the study used another organism, and not in the table's order.

Column: LABT_A_2294785_SM8970.xlsx-Table_S9-Table_S9_Diff_mRNA-diff_metabolite-Correlation
Genes (18): ACTA1, ANKRD23, APOBEC2, CA3, CALM3, CASQ1, CRYAB, FBXO32, HSPB1, LGALS1, MB, MYL1, NDRG2, PGAM2, PGK1, SELENOW, SLN, TRIM63

Column: LABT_A_2294785_SM8964.xlsx-Table_S3-Table_S3_Group_F-vs-Group_Y-diff-pval-0_05-FC-2_gene_RNA-seq
Genes (1069): AASS, ABAT, ABCA1, ABCA2, ABCA7, ABCG2, ABHD18, ABHD6, ABL1, ABRA, ABTB2, ABTB3, ACR, ACSF2, ACSL4, ACSM3, ACTA1, ADAMTS12, ADAMTS16, ADAMTS17, ADAMTS2, ADAMTS20, ADAMTS9, ADAMTSL2, ADAP2, ADARB2, ADGRL1, ADM, ADORA2B, ADSS1, AFF3, AGAP2, AGBL1, AGPAT5, AGT, AHDC1, AHSP, AIP, AK7, AKNA, ALAS1, ALDH1A1, ALDH1L2, ALG2, ALOX5, ALPK1, ALPL, AMACR, AMHR2, AMOTL2, AMPD3, ANGPTL5, ANKRD11, ANKRD13B, ANKRD23, ANKRD24, ANKRD40, ANKRD6, ANTKMT, AOC1, AOX1, APBB2, APC2, APOBEC2, AQP7, ARC, ARHGAP11A, ARHGAP25, ARHGAP26, ARHGAP45, ARHGEF25, ARID5A, ARID5B, ARMC12, ARRDC2, ARSB, ARSL, ART3, ARX, ASB9, ASF1B, ASPHD2, ASPM, ASS1, ASXL1, ATAD2, ATG13, ATG9B, ATP2B2, ATP4A, ATP6V1G2, ATP7A, ATP8B1, ATP8B4, B3GALNT1, B4GALT5, B9D2, BACH1, BACH2, BAG4, BAK1, BCAR3, BCAS4, BCL2L11, BCL7A, BEND3, BGN, BICRA, BIRC5, BMF, BMPER, BNIP3, BOLL, BPIFC, BRSK1, BSN, BTBD8, BTG2, BUB1B, C1QTNF3, C2CD3, C3, C4A, C7, CA11, CA14, CA3, CACNA1D, CACNA2D2, CACNB2, CACNG7, CALCOCO1, CALCR, CALM2, CALM3, CALML4, CALN1, CAMK2A, CAMKK1, CAPN8, CARNMT1, CARNS1, CASQ1, CASS4, CATSPERB, CBLN4, CBX8, CCDC167, CCDC6, CCDC69, CCDC71L, CCDC80, CCL24, CCNB1, CCNB3, CCND1, CCNG2, CD163, CD209, CD320, CD8B, CDC25C, CDC26, CDC42EP2, CDC42EP3, CDCA5, CDH17, CDH3, CDH4, CDHR4, CDK5, CDKL4, CDKL5, CECR2, CENPE, CENPF, CENPH, CEP152, CEP170B, CEP295NL, CES4A, CFAP100, CFAP126, CFB, CHAC1, CHAF1B, CHCHD6, CHD1L, CHN1, CHODL, CHRDL2, CHRNA3, CHRNE, CIB2, CIITA, CILP, CIRBP, CKAP2, CKS2, CLEC4G, CLMN, CLSTN2, CLTRN, CMBL, CMKLR1, CMKLR2, CNGA3, CNPY3, CNRIP1, CNTF, COL11A2, COL1A1, COL1A2, COL21A1, COL3A1, COL5A2, COLEC11, COPZ2, CPA3, CPB1, CPM, CPN2, CREBRF, CREM, CRIM1, CRIP1, CRLF1, CROCC, CRYAB, CSDC2, CSF1, CSF2RB, CST6, CTDSPL, CTSF, CTSK, CUX2, CXCL13, CXCR2, CYSLTR2, CYTH4, CYYR1, DAPK1, DAPK2, DBNDD1, DBX1, DCAF16, DCLK3, DCLRE1C, DDC, DDI2, DDO, DENND11, DENND2A, DHDH, DHRS13, DHRS7, DHRS7B, DHRS7C, DIXDC1, DKK1, DLG4, DLK1, DMRTB1, DMTN, DNAAF1, DNAH2, DNAH7, DNAJA4, DNAJB1, DNAJB5, DNMT3B, DOCK8, DOCK9, DONSON, DPF1, DPP4, DPT, DPYSL2, DRC8, DSG4, DTX4, DUSP10, DUSP26, DYNLL1, DZANK1, EBI3, EBPL, EDA2R, EDEM1, EDNRA, EFNA3, EFNA4, EGFL8, EID2, EIF4E3, EIF4EBP1, EIF5A2, ELOVL6, EMP1, ENO1, ENPP3, ENTHD1, ENTPD5, ENTREP1, EPB41L5, EPHA3, EQTN, EREG, ESPL1, ESPNL, ESR2, EVI2A, EXD1, EXOC4, EXTL1, EZH2, F10, FAAP24, FAH, FAIM2, FAM110B, FAM131B, FAM13A, FAM13C, FAM171A2, FAM184B, FAM53B, FAM91A1, FANCA, FBLN7, FBXO17, FBXO30, FBXO32, FER1L6, FGD6, FGF11, FGF7, FGFR4, FHIT, FHOD3, FIGN, FIGNL1, FKBP5, FKBP7, FMO2, FN3K, FNDC5, FNTB, FOS, FOSL2, FOXN2, FOXO3, FOXO6, FOXP1, FOXP2, FOXS1, FRAS1, FXYD2, FXYD3, FYCO1, FZD2, FZD4, FZD9, G2E3, G3BP2, GADL1, GALM, GALNT13, GALNT17, GAMT, GAN, GAS2L1, GAS7, GATA5, GCGR, GDA, GDF11, GDPD5, GFRA4, GGT1, GIPC2, GJC1, GLCE, GLIS3, GLRX, GLT1D1, GNPTAB, GOLGA7B, GPA33, GPAT2, GPD2, GPER1, GPI, GPR174, GPR37, GPR62, GPRASP3, GPRIN3, GPT, GPX1, GPX4, GPX7, GRAMD1B, GREM1, GRID1, GRIN2D, GRTP1, GSDMB, GSPT2, GSTA4, GTF3C4, GUCY1A1, GYG1, HABP4, HACD1, HACL1, HAP1, HASPIN, HBP1, HCFC1R1, HDAC10, HDAC4, HDAC9, HEATR4, HEBP2, HERC5, HERC6, HES4, HES6, HFE, HHIPL2, HIC1, HIF3A, HMBS, HMGB2, HMGCLL1, HMOX1, HOMER1, HOXC11, HOXC6, HOXC8, HPCAL1, HPD, HR, HRCT1, HS3ST5, HSD17B1, HSPA6, HSPB1, HSPB2, HTR2A, HTRA1, HTRA3, IFI44, IFI44L, IFIT2, IFITM10, IFT56, IGDCC4, IGF1R, IGFBP1, IGFBP5, IGSF3, IKZF1, IL33R, IL6R, ILDR2, IMP3, INHA, INHBA, INKA1, INSR, INTS6L, INTU, IPCEF1, IQCN, IQGAP3, IQUB, IRF6, ITGA10, ITGA11, ITGA4, ITGAM, ITGAV, ITGB1BP2, ITGB6, ITK, JCHAIN, JMY, JOSD1, KCNB1, KCNE4, KCNG1, KCNG2, KCNK12, KCNMB2, KCTD15, KCTD21, KDM7A, KERA, KIF11, KIF18B, KIF20A, KIF21A, KIF25, KIF26B, KIF2C, KIT, KLF15, KLF16, KLF9, KLHDC8B, KLHL24, KLHL29, KLHL42, KMT2A, KRABD2, LAD1, LAT, LAT2, LBR, LCAT, LCP2, LDAF1, LDLR, LEP, LGALS1, LGI1, LGI2, LHFPL3, LHPP, LIMD1, LIMS1, LIN7A, LIN7B, LINGO4, LIX1, LMTK3, LONRF1, LPIN1, LRFN1, LRRC32, LRRC72, LRRC8B, LRRN3, LSMEM2, LURAP1, LXN, LY6G5B, LYPD6, LYSET, MAML1, MAMLD1, MAMSTR, MANEAL, MAP3K3, MAPK4, MAPK8IP1, MASTL, MATCAP1, MB, MCCC2, MCF2L, MCHR1, MCRIP2, MCTP1, MDFI, MDFIC, ME3, MED13L, MEGF10, MELK, MERTK, MEST, METRN, METRNL, MEX3B, MFAP2, MFAP5, MFSD2B, MGP, MGST3, MIA2, MID1IP1, MIEN1, MIMS2, MITF, MKI67, MKRN2OS, MLF1, MLLT6, MLNR, MLXIPL, MMP11, MMP15, MMP23B, MOB3B, MOGAT1, MPND, MRC1, MRTFA, MSS51, MST1R, MSTN, MTCL1, MTTP, MTURN, MUSK, MX1, MXD3, MYBPH, MYC, MYCL, MYF6, MYL1, MYLIP, MYLK3, MYLK4, MYO1F, MYO5B, MYO7A, MYOD1, MYOG, N4BP2L1, NAA38, NAMPT, NCALD, NCAM1, NCAPH, NCEH1, NCOA7, NCR3LG1, NDC80, NDRG2, NEDD4L, NEMP1, NEURL1B, NFE2L2, NFIL3, NGFR, NHSL1, NIM1K, NINJ1, NIPSNAP1, NKAIN1, NLGN3, NME9, NMNAT2, NMRK2, NOG, NOS1, NOTUM, NPAS2, NPM3, NPNT, NPPC, NQO1, NR1D2, NR2E1, NRCAM, NT5DC1, NTF4, NTMT2, NTN3, NTN4, NUCB2, NUDT14, NUSAP1, NXN, NXT2, OCIAD2, ODF2L, OLFM1, OLFM2, OLFML2B, OTOP1, OTUB2, P2RX5, P2RY1, P3H4, P4HA2, PAK6, PATL2, PAWR, PAX7, PBLD, PC, PCBD1, PCBD2, PCDH17, PCDH19, PCDH7, PCDHAC2, PCMTD2, PCNT, PCP4L1, PDCD1, PDE2A, PDE4B, PDE7A, PDGFRB, PDLIM7, PELI2, PEMT, PER2, PEX11G, PFKFB4, PGAM2, PGK1, PGM2L1, PGP, PHC3, PHF8, PI16, PIK3CD, PIK3CG, PIK3IP1, PIK3R1, PINX1, PIP4P2, PITX1, PLA2G4E, PLAGL2, PLD1, PLEKHB1, PLEKHH2, PLEKHH3, PLOD2, PLPP2, PLXDC1, PLXNC1, PMEPA1, PMP22, PNCK, PNMT, PNPLA2, POC1A, PODNL1, PON1, PON3, POPDC2, POSTN, PPIC, PPIP5K1, PPM1J, PPP1R3A, PPP1R3C, PPP1R3D, PPP2R2C, PPP2R3A, PPTC7, PRDM11, PRDM6, PREPL, PRF1, PRG4, PRICKLE1, PRKG2, PRKRA, PRLR, PRND, PROCA1, PROSER2, PROSER3, PROX1, PRPS2, PSME4, PSPH, PTAFR, PTBP3, PTER, PTGES3L, PTGFR, PTH1R, PTPA, PTPN3, PTPRG, PTPRK, PTRHD1, QRICH2, RAB17, RAB27B, RAB29, RAB30, RAB3A, RAB3B, RAB44, RAD50, RAD54L, RAD54L2, RAP1GDS1, RAPGEF5, RARG, RASAL2, RASAL3, RASL11A, RASSF2, RASSF9, RBBP8, RBM3, RBM38, RD3L, REEP1, RELT, RET, RETREG1, REV3L, RFFL, RFX3, RGS1, RGS19, RGSL1, RHBDL1, RHBG, RHOU, RILPL1, RIMKLB, RIPOR2, RIPOR3, RNF112, RNF19B, RNF207, RNF212B, RNF39, RNLS, ROCK2, RORA, RORC, RPGR, RRP1, RSPH14, RTL6, RTN4RL1, RUFY3, RUNDC1, RXRG, RYR2, S100A10, S100A14, S100A2, S100A5, S100A6, S100G, SAMD12, SAMD13, SASH3, SCARB1, SCD, SCIN, SCML1, SCN2B, SCN3B, SCN4B, SDC2, SDK2, SEL1L3, SELENOW, SEMA6C, SEMA6D, SEPHS2, SERHL2, SERPINF1, SERPINH1, SESN1, SFRP1, SFRP4, SFRP5, SGCG, SHISA3, SHISAL1, SHROOM2, SIM2, SIX2, SLC16A11, SLC16A13, SLC16A6, SLC1A2, SLC22A16, SLC22A3, SLC25A19, SLC25A33, SLC25A41, SLC27A6, SLC33A1, SLC37A4, SLC38A3, SLC39A8, SLC43A2, SLC45A3, SLC45A4, SLC46A3, SLC4A3, SLC4A4, SLC4A7, SLC6A9, SLC7A1, SLC7A10, SLC7A8, SLC9A2, SLC9A5, SLC9A7, SLN, SMAD7, SMAD9, SMIM11, SMOC2, SMYD1, SNAP91, SNED1, SNX10, SNX15, SNX24, SNX30, SNX7, SOCS2, SORCS2, SORD, SOX8, SPARC, SPATA6, SPATS2, SPC24, SPC25, SPDL1, SPEF1, SPG11, SPIDR, SPOCK2, SPTBN4, SRD5A1, SRPK3, SRSF12, SRSF5, SSH2, ST3GAL1, ST3GAL6, ST6GALNAC4, ST8SIA2, STAT5A, STEAP3, STK35, STMND1, STRIP2, STYXL1, SUSD4, SUSD6, SV2A, SYN2, SYNC, SYPL2, SYT12, SYT3, TACC3, TAF7, TAFA5, TAGLN3, TBX18, TDRP, TEF, TENT5C, TERB1, TFRC, TGFB2, TGIF1, TH, THEMIS2, THRSP, TJP3, TKT, TLCD3B, TLE2, TLR4, TLX1, TM4SF18, TM6SF1, TM7SF2, TMCC3, TMED3, TMED6, TMEM102, TMEM121, TMEM255A, TMEM263, TMEM266, TMEM51, TMEM59L, TMEM61, TMEM86A, TMEM91, TMEM98, TMOD2, TMTC4, TNFAIP3, TNFRSF11B, TNFRSF1B, TNFSF18, TNNT2, TNS3, TOP1, TOP2A, TP53INP1, TP53INP2, TPCN1, TPMT, TPPP, TPPP3, TPX2, TRAF5, TRDMT1, TREX1, TRIM16, TRIM63, TRIM66, TRPM1, TSACC, TSPAN5, TTC23, TTC9, TTLL1, TTN, TULP3, TXNDC16, UBE2D4, UBE4A, UCHL1, UHRF1, UNC13B, UNC5A, UNC80, UNKL, USP35, USP50, VOPP1, VPS39, VTCN1, WBP1L, WDR72, WDR87, WNT4, XDH, XIRP1, XRCC2, XRN1, XYLB, ZBED8L, ZBTB10, ZBTB16, ZBTB39, ZC3H12C, ZCWPW2, ZFAND2A, ZFHX2, ZFP57, ZIC3, ZKSCAN1, ZNF217, ZNF219, ZNF283, ZNF304, ZNF316, ZNF385A, ZNF385C, ZNF511, ZNF608, ZNF609, ZNRF1, ZNRF3, ZSWIM4

Column: LABT_A_2294785_SM8964.xlsx-Table_S3-Unnamed_20
Genes (1080): AASS, ABAT, ABCA1, ABCA2, ABCA7, ABCB4, ABCC4, ABCG2, ABHD6, ABL1, ABRA, ABTB2, ABTB3, ACR, ACSF2, ACSM3, ACTA1, ADAMTS12, ADAMTS16, ADAMTS17, ADAMTS2, ADAMTS9, ADAMTSL2, ADARB2, ADGRL1, ADM, ADORA2B, ADSS1, AFF3, AGBL1, AGPAT5, AGT, AHDC1, AHSP, AIP, AK7, AKNA, ALAS1, ALDH1A1, ALDH1L2, ALG2, ALOX5, ALPK1, ALPL, AMACR, AMHR2, AMOTL2, AMPD3, ANGPTL5, ANKRD11, ANKRD13B, ANKRD23, ANKRD24, ANKRD6, ANTKMT, AOC1, AOX1, APBB2, APC2, APCDD1, APOBEC2, APOL2, APOL3, AQP7, ARC, ARF4, ARHGAP11A, ARHGAP25, ARHGAP26, ARHGAP45, ARHGEF25, ARID5A, ARID5B, ARMC12, ARRDC2, ARSB, ARSL, ART3, ARX, ASB9, ASF1B, ASPHD2, ASPM, ASS1, ASXL1, ATAD2, ATG13, ATG9B, ATP2B2, ATP4A, ATP6V1G2, ATP7A, ATP8B1, ATP8B4, AUTS2, B3GALNT1, B4GALT5, B9D2, BACH1, BACH2, BAG4, BAK1, BCAR3, BCAS4, BCL2L11, BCL7A, BCLAF3, BEND3, BGN, BICRA, BIRC5, BMF, BMPER, BNIP3, BOLL, BPIFC, BRSK1, BSN, BTBD8, BUB1B, C17orf113, C17orf75, C19orf84, C1QTNF3, C1orf105, C1orf21, C2CD3, C3, C4A, C7, C8orf48, C8orf89, CA11, CA14, CA3, CACNA2D2, CACNB2, CALCOCO1, CALCR, CALML4, CALN1, CAMKK1, CAPN8, CARNMT1, CARNS1, CASQ1, CASS4, CATSPERB, CBLN4, CBX8, CCDC167, CCDC6, CCDC69, CCDC71L, CCDC80, CCL24, CCNB1, CCNB3, CCND1, CCNG2, CD163, CD1D, CD320, CD5L, CD8B, CDC25C, CDC26, CDC42EP2, CDC42EP3, CDCA5, CDH17, CDH3, CDH4, CDHR4, CDK5, CDKL4, CDKL5, CDS1, CECR2, CENPE, CENPF, CENPH, CEP152, CEP170B, CEP295NL, CES4A, CFAP100, CFAP126, CFB, CHAC1, CHAF1B, CHCHD6, CHD1L, CHN1, CHODL, CHRDL2, CHRNA3, CHRNE, CIB2, CIITA, CILP, CIRBP, CKAP2, CKS2, CLEC4G, CLMB, CLMN, CLSTN2, CLTRN, CMBL, CMKLR2, CNGA3, CNKSR3, CNPY3, CNRIP1, CNTF, COBL, COL11A2, COL1A1, COL1A2, COL21A1, COL3A1, COL5A2, COLEC11, COPZ2, CPA3, CPA5, CPB1, CPM, CPN2, CREBRF, CREM, CRIP1, CRYAB, CSDC2, CSF1, CSF2RB, CST6, CTDSPL, CTNNA3, CTSF, CTSK, CUX2, CXCL13, CXCR2, CYB5R5, CYP2A13, CYP2J2, CYP2U1, CYSLTR2, CYTH4, CYYR1, DAPK1, DAPK3, DBI, DBNDD1, DBX1, DCAF16, DCLRE1C, DDC, DDI2, DDO, DENND11, DENND2A, DEPP1, DHDH, DHRS13, DHRS7, DHRS7B, DHRS7C, DIXDC1, DKK1, DLG4, DLK1, DMRTB1, DMTN, DNAAF1, DNAH2, DNAH7, DNAJA4, DNAJB1, DNAJB5, DNMT3B, DOCK10, DOCK8, DOCK9, DONSON, DOP1B, DPP4, DPT, DPYSL2, DSG4, DTX4, DUSP10, DUSP26, DZANK1, EBI3, EBPL, EDA2R, EDEM1, EDNRA, EFCAB10, EFNA3, EFNA4, EGFL8, EGFR, EGR1, EID2, EIF4E3, EIF4EBP1, ELOVL6, EMP1, ENO1, ENPP3, ENTHD1, ENTPD5, ENTREP1, EPB41L5, EPCIP, EQTN, EREG, ESPL1, ESPNL, ESR2, EVI2A, EXTL1, EZH2, F10, FAAH, FAAP24, FAH, FAIM2, FAM131B, FAM13A, FAM13C, FAM171A2, FAM184B, FANCA, FBLN7, FBXO10, FBXO17, FBXO30, FBXO32, FER1L6, FGD6, FGF7, FGFR4, FHIT, FIGN, FIGNL1, FKBP5, FKBP7, FMO2, FN3K, FNTB, FOS, FOSL2, FOXN2, FOXO3, FOXO6, FOXP1, FOXP2, FOXS1, FRAS1, FXYD2, FYCO1, FZD2, FZD4, G2E3, G3BP2, GADL1, GALM, GALNT13, GALNT17, GAMT, GAN, GAS2L1, GAS7, GATA5, GBP2, GBP4, GCGR, GDA, GDPD5, GGT1, GIPC2, GJC1, GLCE, GLIS3, GLRX, GLT1D1, GNAS, GNPTAB, GOLGA7B, GPAT2, GPD2, GPER1, GPI, GPR174, GPR37, GPR62, GPRASP3, GPRIN3, GPT, GPX1, GPX4, GPX7, GRAMD1B, GREB1, GREM1, GRID1, GRIN2D, GRTP1, GSDMB, GSTA2, GSTA4, GSTM1, GTF3C4, GUCY1A1, GYG1, H1-3, H2AC4, HABP4, HACD1, HACL1, HAP1, HASPIN, HBB, HBP1, HCFC1R1, HDAC10, HDAC4, HDAC9, HEATR4, HEBP2, HERC5, HERC6, HES4, HES6, HFE, HHIPL2, HIC1, HIF3A, HMBS, HMGB2, HMGCLL1, HMOX1, HOMER1, HOXC6, HPCAL1, HPD, HR, HRCT1, HSPA1A, HSPA1B, HSPA6, HSPB1, HTR2A, HTRA1, HTRA3, IDUA, IFI44, IFI44L, IFIT1, IFIT2, IFITM10, IGDCC4, IGF1R, IGFBP1, IGFBP5, IGSF3, IKZF1, IL33R, IL6R, ILDR2, IMP3, INHA, INHBA, INKA1, INSL6, INSR, INTS6L, INTU, IQCN, IQGAP3, IQUB, IRF4, IRF6, ITGA10, ITGA11, ITGA4, ITGAM, ITGAV, ITGB1BP2, ITGB6, ITGBL1, ITK, JCHAIN, JMY, JOSD1, KCNB1, KCNE4, KCNG1, KCNG2, KCNK12, KCNMB2, KCTD15, KCTD21, KDM7A, KERA, KIF11, KIF18B, KIF20A, KIF21A, KIF25, KIF26B, KIF2C, KIR2DL4, KIT, KLF15, KLF9, KLHDC8B, KLHL23, KLHL24, KLHL42, KLRD1, KMT2A, KRABD2, LARP1B, LAT, LAT2, LBP, LBR, LCAT, LCP2, LDAF1, LDHA, LDLR, LEP, LGALS1, LGI1, LGI2, LHFPL3, LHPP, LIMD1, LIMS1, LIN7A, LIN7B, LINGO4, LIX1, LMTK3, LNX1, LONRF1, LOXL1, LRRC72, LRRC8B, LRRN3, LSMEM2, LURAP1, LY6G5B, LYPD6, LYSET, MAD2L1, MAML1, MAMLD1, MAMSTR, MANEAL, MAP3K3, MAPK4, MASTL, MATCAP1, MB, MCF2L, MCHR1, MCRIP2, MCTP1, MDFI, MDFIC, ME3, MED13L, MEGF10, MELK, MERTK, MEST, METRNL, MFAP2, MFAP5, MFSD2B, MGP, MGST3, MIA2, MID1IP1, MIEN1, MIMS2, MISP3, MITF, MKI67, MKRN2OS, MLF1, MLLT6, MLNR, MMP11, MMP15, MOB3B, MOGAT1, MRC1, MSS51, MST1R, MSTN, MTCL1, MTTP, MTURN, MUSK, MX1, MXD3, MXRA5, MYADM, MYBPH, MYC, MYCL, MYF6, MYH2, MYL1, MYLIP, MYLK3, MYLK4, MYO1F, MYO5B, MYO7A, MYOD1, MYOG, N4BP2L1, NAA38, NAMPT, NAV1, NCALD, NCAM1, NCAPH, NCEH1, NCOA7, NCR3LG1, NDC80, NDRG2, NEDD4L, NEMP1, NEURL1B, NFE2L2, NFIL3, NGFR, NHSL1, NIM1K, NIPSNAP1, NLGN3, NME9, NMNAT2, NMRK2, NOS1, NOTUM, NPAS2, NPM3, NPNT, NPPC, NQO1, NR1D2, NR2E1, NRCAM, NT5DC1, NTF4, NTMT2, NUCB2, NUDT14, NUSAP1, NXN, NXT2, OAS3, OCIAD2, ODF2L, OLFM2, OLFML2B, OR51D1, OR51E1, OR51E2, OR51I2, OSBP2, OTOP1, P2RX5, P2RY1, P3H4, P4HA2, PATL2, PAWR, PAX7, PBLD, PC, PCBD1, PCBD2, PCDH17, PCDH19, PCDH7, PCDHAC2, PCDHB16, PCDHGA3, PCDHGA9, PCDHGB2, PCDHGB4, PCMTD2, PCNT, PCP4L1, PDCD1, PDE2A, PDE4B, PDE4DIP, PDGFRB, PDLIM7, PEDS1, PELI2, PEMT, PER2, PEX11G, PFKFB4, PGAM2, PGK1, PGM2L1, PGP, PHC3, PHF8, PI16, PIK3CD, PIK3CG, PIK3IP1, PIK3R1, PINX1, PIP4P2, PITX1, PLA2G4E, PLAGL2, PLD1, PLEKHB1, PLEKHH2, PLEKHH3, PLOD2, PLPP2, PLXDC1, PLXNC1, PMEPA1, PMP22, PNMT, PNPLA2, POC1A, PON1, PON3, POPDC2, POSTN, POU2F1, PPIC, PPIP5K1, PPM1J, PPM1L, PPP1R3A, PPP1R3C, PPP1R3D, PPP2R2C, PPP2R3A, PPTC7, PRAG1, PRDM11, PRDM6, PREPL, PRF1, PRG4, PRICKLE1, PRKG2, PRKRA, PRLR, PRND, PROCA1, PROX1, PSME4, PSPH, PTAFR, PTBP3, PTER, PTGES3L, PTGFR, PTH1R, PTPA, PTPN11, PTPN3, PTPRG, PTRHD1, QRICH2, RAB17, RAB27B, RAB30, RAB3A, RAB3B, RAB44, RAD50, RAD54L2, RAP1GDS1, RASAL2, RASAL3, RASL11A, RASSF2, RASSF9, RBBP8, RBM3, RBM38, RD3L, REEP1, RELT, RET, RETREG1, REV3L, RFFL, RFX3, RGS1, RGS19, RGSL1, RHBDL1, RHBG, RHOU, RILPL1, RIMKLB, RIPOR2, RIPOR3, RNF112, RNF19B, RNF207, RNF212B, RNF39, RNLS, ROCK2, RORA, RORC, RPGR, RPS20, RRP1, RTL6, RTN4RL1, RUFY3, RUNDC1, RXRG, RYR2, S100A10, S100A14, S100A2, S100A5, S100A6, S100G, SAA1, SAMD13, SASH3, SCARB1, SCD, SCIN, SCML1, SCN2A, SCN2B, SCN3B, SCN4B, SDC2, SDK2, SEC14L4, SEL1L3, SELENOM, SELENOW, SEMA6C, SEMA6D, SEPHS2, SERF1A, SERHL2, SERPINF1, SERPINH1, SESN1, SFRP1, SFRP5, SGCG, SHISA3, SHISAL1, SHROOM2, SIAH2, SIM2, SLC16A11, SLC16A13, SLC16A6, SLC1A2, SLC22A16, SLC22A3, SLC25A19, SLC25A33, SLC25A41, SLC27A6, SLC37A4, SLC38A3, SLC39A8, SLC43A2, SLC45A3, SLC45A4, SLC46A3, SLC4A3, SLC4A4, SLC6A9, SLC7A1, SLC7A3, SLC7A8, SLC9A2, SLC9A7, SLFN12L, SLN, SMAD7, SMIM11, SMOC2, SMYD1, SNAP91, SNED1, SNX10, SNX15, SNX24, SNX30, SNX7, SOCS2, SORCS2, SORD, SPARC, SPATA31F3, SPATA6, SPATS2, SPC24, SPC25, SPDL1, SPEF1, SPG11, SPIDR, SPMIP4, SPOCK2, SPTBN4, SPX, SRD5A1, SRPK3, SRSF12, SRSF5, SSH2, ST3GAL1, ST3GAL6, ST6GALNAC4, ST8SIA2, STAT5A, STAT5B, STEAP3, STK35, STMND1, STRIP2, STYXL1, SUSD6, SV2A, SYN2, SYNC, SYPL2, SYT12, TACC3, TAF7, TAFA5, TAGLN3, TDRP, TENT5C, TERB1, TFRC, TH, THEMIS2, THRSP, TJP3, TKT, TLE2, TLR4, TLX1, TM4SF18, TM6SF1, TM7SF2, TMCC3, TMED3, TMED6, TMEM102, TMEM121, TMEM225B, TMEM255A, TMEM263, TMEM266, TMEM45A, TMEM51, TMEM59L, TMEM61, TMEM86A, TMEM91, TMEM98, TMOD2, TMT1A, TMTC4, TNFRSF11B, TNFRSF1B, TNFSF18, TNNT2, TNS3, TOP1, TOP2A, TP53INP1, TPCN1, TPMT, TPPP, TPPP3, TPX2, TRAF5, TRDMT1, TREX1, TRIM7, TRPM1, TSACC, TSPAN5, TTC23, TTC9, TTLL1, TTN, TXNDC16, UBE2D4, UBE4A, UCHL1, UHRF1, ULBP1, UNC80, USP28, USP35, USP50, VOPP1, VPS39, VTCN1, WBP1L, WDR72, WDR87, WNT4, XDH, XIRP1, XRCC2, XRN1, XYLB, ZBED8L, ZBTB10, ZBTB16, ZBTB39, ZC3H12C, ZCCHC12, ZCWPW2, ZFAND2A, ZFHX2, ZFP57, ZIC1, ZIC4, ZKSCAN1, ZNF14, ZNF17, ZNF211, ZNF217, ZNF219, ZNF283, ZNF304, ZNF316, ZNF365, ZNF37A, ZNF418, ZNF419, ZNF511, ZNF609, ZNF677, ZNF705A, ZNF772, ZNF792, ZNF805, ZNF845, ZNRF1, ZNRF3, ZXDA
